Source: Rummagene, which extracts columns of genes from supplementary tables. Genes are given as human symbols even where the study used another organism, and not in the table's order.

Genes (64): DNAJC6 NCAM1 TEX2 CSRP2 RPP40 SACK1B CASP1 TCF19 DNAJC1 STC2 CHRNA9 TECTA RUFY1 ZFHX3 AHDC1 ADAP2 GTF2B ACIN1 SEMA6A ACVRL1 DAD1 SNRPD1 HEXIM1 PITPNB ADGRG1 BTK POLM LAMP2 CDT1 NFKBID PRPF31 ZCWPW1 CEBPE ATP10D FAM161A FMNL1 SLC9A7 ELAVL1 METAP2 GINS3 GSTM3 DISP3 WSB2 PSMB6 OSBPL10 NR1I2 CA8 SMAP1 SHQ1 PPARGC1B PRR5 MED7 UBA3 ISX RXRG ZSCAN12 SLITRK2 TFF3 ZFYVE9 SNU13 PRKD3 SPTBN5 YBX1 MAPK8
Column: 12711_2019_453_MOESM5_ESM.xlsx-Sheet1-PIG_Sscrofa10_2
Caption: as contributor to the classification task across all the classification processes. See Additional file **5**  Additional file 5: Table S2. Genes selected in duodenum, the number of times that a particular gene was selected (votes) and the cumulated value of the coefficients of the linear regression equations across all the analyses (“sumbetas”)

Genes (84): RPP40 PRKD3 MED26 RUVBL1 FAM161A DNAJC1 CHRNA9 ELAVL1 SHB ACVRL1 CDT1 TFF3 SNRPD1 ADGRG1 POLM RUFY1 PCCA HEXIM1 METAP2 MED7 TECTA DIO1 APRT SHQ1 NFKBID TCF19 ARSB ZSCAN12 UBA3 CSRP2 GSTM3 TSG101 RXRG GTF2B ATP10D FMNL1 TEX2 AHDC1 CEBPE SNU13 ADAP2 ISX NUP160 NCAM1 PITPNB DNAJC6 ZCWPW1 LYPLA1 SACK1B TEX30 DCAF4L2 ACIN1 EEF1D ZFHX3 GINS3 YBX1 SPATS2 NR1I2 WSB2 SPTBN5 DDX27 PRPF31 SMAP1 PSMB6 SLC9A7 STC2 HNRNPUL2 AXIN2 OSBPL10 SEMA6A DAD1 NIPAL1 PPFIA1 LAMP2 SLITRK2 ACYP2 PRR5 BTK ZFYVE9 CASP1 DISP3 LTAP1 PPARGC1B CA8
Column: 12711_2019_453_MOESM5_ESM.xlsx-Sheet1-Orthologous_Human_Gene; 12711_2019_453_MOESM6_ESM.xlsx-Hoja1-Unnamed_1

Genes (177): CTSL DAAM2 AGRN MUC1 RBM45 ZNF395 FAM199X ARSB RAB33B FBRSL1 FUT8 GOLPH3L RBPMS AP4E1 KIRREL1 TMEM218 CDK5RAP2 SNX19 SCLY PJA2 CAMP CYP2C8 PRR5L DRG1 KIF7 SEMA4G ZSCAN21 PSMD11 E2F3 NLN SERP1 MITF USO1 SGMS2 FKBP10 BZW1 THSD1 IL33 PTPRM HYAL3 ANK3 CCK IPO8 CASP8 NSUN3 ASPM CCDC57 ZZZ3 INTS2 ANKRD42 BCL2L14 TMSB10 WRN HAUS2 AQP7 ABCA6 DUSP3 SKA2 IQCB1 HOOK1 P2RY13 MSC LGI3 CTIF SGTA TUBGCP3 ZMAT3 PKN1 AMY2B SLC2A10 UBA5 TUBA1A GATA2 GNA14 IFT80 DLG1 TENT5A IL4I1 SACS UNC5D PSTPIP2 NMRK1 KDM8 MRPS9 SEMA6A CRACR2B PLS3 ACTL6B SEC23IP MAPK8IP1 DENND1B PSMD6 DBR1 TBC1D20 RTKN CLOCK TSPAN13 BCAM CXXC5 MYO6 WNT2B CAPN7 TSPAN5 GLS SNAPC1 AIP LTBP3 DST DDT RPS5 RAPGEF6 AHCY SLC46A3 DLAT PM20D1 RRAGC IQCE FNDC4 MTCH1 TSPAN6 TRMT1 MINK1 MKKS TXNDC11 COPB1 TTLL12 TASOR GTF2B DHX16 USP5 TMTC4 EPCIP HSD3B7 RHEB ANGPT4 CYTIP EFEMP2 CTAGE1 COX17 EPRS1 LTAP1 IL7 TMED6 ZFYVE9 SBSN TARDBP CYRIA PIBF1 SLC25A48 PAQR3 MMAA THUMPD3 CYCS ZNF496 PFKM SCFD2 JMY TIE1 AKAP5 NID2 FOSL2 PRKAR2B MDK IBA57 GIPC2 SLC5A10 TOMM20 CD68 PCDHB15 FAM227B STAM IDO2 LAMP1 LUC7L2 SMOX DGKD TUBA3E
Column: 12711_2019_453_MOESM6_ESM.xlsx-Hoja1-CANDIDATE_GENES; 12711_2019_453_MOESM3_ESM.xlsx-liver-Orthologous_Human_Gene
Caption: an orthologous human gene were used in this functional analysis, resulting in 180 and 8**6**  Additional file 6: Table S3. List of most informative genes for RFI classification in liver and duodenum tissues having an orthologous human gene

Genes (124): INTS2 UNC5D COX17 KIRREL1 MTCH1 BCL2L14 PAQR3 USP5 RBPMS TMTC4 GTF2B EPCIP PSTPIP2 MKKS CXXC5 DST GNA14 CTIF RPS5 CLOCK FBRSL1 ACTL6B NSUN3 DAAM2 MINK1 IBA57 P2RY13 TSPAN13 MYO6 FUT8 MUC1 NMRK1 SEMA4G CCDC57 MMAA TASOR FNDC4 IQCB1 PLS3 TMSB10 TOMM20 THSD1 EPRS1 ANK3 HSD3B7 SGMS2 LGI3 SLC2A10 IPO8 WRN DUSP3 SNX19 HYAL3 SKA2 EFEMP2 TIE1 ZNF395 SMOX PFKM DLAT FAM199X IL33 E2F3 TSPAN5 PCDHB15 TBC1D20 DRG1 WNT2B CRACR2B CCK RHEB AHCY GOLPH3L TMEM218 SGTA GATA2 DHX16 RAB33B KDM8 MAPK8IP1 ANGPT4 ASPM HAUS2 AIP DDT MSC SERP1 UBA5 IQCE SLC46A3 AKAP5 BZW1 ZNF496 CYRIA ZZZ3 PSMA5 HOOK1 LAMP1 TUBA1A RRAGC CAPN7 NID2 PSMD11 BCAM TUBGCP3 SCLY SNAPC1 IL7 SEMA6A DBR1 GLS AQP7 ZFYVE9 RBM45 USO1 CYTIP TENT5A SEC23IP LTBP3 GIPC2 PRR5L IL4I1 CTSL DLG1
Column: 12711_2019_453_MOESM3_ESM.xlsx-liver-PIG_Sscrofa10_2
Caption: performs an internal selection of the predictor variables (i.e. candidate genes). See Additional file **3**  Additional file 3: Table S1. Genes selected in liver, the number of times that a particular gene was selected (votes) and the cumulated value of the coefficients of the linear regression equations across all the analyses (“sumbetas”)

Paper: PMC6417084
